Paper: PMC4515549
Source: Rummagene, which extracts columns of genes from supplementary tables. Genes are given as human symbols even where the study used another organism, and not in the table's order.

Column: NIHMS63168-supplement-3.xlsx-1B_HNF4A-reg_genes_post-treat-GeneSymbol
Caption: of genes in the list of differentially expressed genes between the two groups post-treatment (**Supplementary Table 1B**)
Genes (182): ABCB10, ACOT13, AIMP1, AK2, AKR1C3, ALS2, ANKRA2, AP3M1, APIP, ARL1, ATF6B, ATF7, ATG4C, ATP10A, AZI2, BAG4, BET1, BHMT, C11orf71, CBLL1, CCDC82, CCDC90B, CDC50A, CDK12, CFAP20, CLPX, COQ10B, COX11, CRADD, CREBL2, CRY1, CRYZ, CUX2, CYP2B6, CYP51A1, DACH1, DCAF13, DCK, DCPH1, DCTN4, DDX18, DTWD1, DUSP11, DYNC1LI1, ELMO1, EMG1, ERO1A, FAIM2, FASTKD2, FHL1, FXYD7, G6PD, GDAP2, GDF15, GLCE, GNAI3, GOLGA4, GOLT1B, GTF2B, GTF2E1, GTF2H3, HBP1, HELQ, HNF1A, HNRNPR, HPF1, ING3, INHBC, INTS7, JKAMP, KBTBD7, LCMT2, LIN7C, LPA, LPGAT1, MAPK8IP2, METAP2, MIS12, MIS18BP1, MRPL15, MRPS11, MRPS23, MTMR2, MTRF1, NCK1, NDUFB5, NFYA, NOS2, NPAT, NR2F2, NR5A2, NRAS, NUF2, ORM2, PCMT1, PDSS2, PEX12, PEX13, PGGT1B, PGM3, PHTF1, PLA2G4A, POFUT3, PRPF38B, PRRC2A, PSMD10, PTPN11, PTPN4, RAB11A, RAB18, RAB2A, RAD50, RAP2C, RASL12, RBBP4, RBM18, RBM7, REG1A, REG1B, RNGTT, RPAP3, RPL31, SAP30L, SCD, SEC23IP, SHBG, SKP2, SLC10A1, SLC27A2, SLC33A1, SLC35A1, SLC35D1, SLC39A6, SLC44A1, SMC2, SNAPC1, SOX10, SPAST, SPATA6, SPRING1, STAM2, SUCLA2, TCF12, TEAD3, TFB2M, THAP2, TIGD6, TIMM10B, TMEM126B, TMEM59, TMUB2, TNC, TOX, TP53RK, TRAF6, TRAPPC8, TRMT1L, TRMT61B, TSLIG2, TSN, TXNDC9, TXNL4B, TYW2, UBE2N, UCHL5, UFM1, USH1C, UTP11, UTP14C, WARS2, WBP4, WDCP, WTAP, XPO1, XTBD1, ZDHHC6, ZNF222, ZNF304, ZNF318, ZNF644, ZNHIT6, ZSCAN16

Column: NIHMS63168-supplement-2.xlsx-1A_Maf-vs-Mtb_post-treatment-GeneSymbol
Caption: probes, representing ~1400 annotated transcripts, were differentially expressed between Maf- and Mtb-infected patients (see **Supplementary Table 1A**)
Genes (1241): AASDH, AASDHPPT, ABCB10, ABCD3, ABHD13, ABL1, ABRAXAS1, ABRAXAS2, ACAN, ACBD3, ACER3, ACOT13, ACTL8, ACTR10, ADAM7, ADAM9, ADAMTS14, ADGRD2, ADGRF3, ADH5, ADNP2, ADO, ADRA1D, AFAP1L1, AFDN, AGGF1, AGPAT4, AGPAT5, AGPS, AHI1, AIMP1, AK2, AK9, AKIRIN1, AKR1C3, ALDH7A1, ALG10, ALG14, ALOX12B, ALPP, ALS2, AMOT, ANGEL2, ANKRA2, ANKRD42, ANKRD6, ANXA1, AOC2, AP3M1, APBB1, APIP, APLF, APLN, AQP5, ARF6, ARHGAP20, ARHGAP27, ARHGAP32, ARK2N, ARL1, ARL10, ARL13B, ARL6IP6, ARLN, ARMC10, ARMCX1, ARMCX5, ART1, ARV1, ASB13, ASCC1, ASCC3, ASF1A, ASPG, ASPHD2, ASXL2, ATAD1, ATAD2, ATE1, ATF6B, ATF7, ATG10, ATG14, ATG4C, ATP10A, ATP10D, ATP11C, ATP2A1, ATP5F1C, ATP5MG, ATP5PB, ATP8B4, ATPSCKMT, AURKC, AZGP1, AZI2, B2M, B3GNT2, B3GNT9, BAG2, BAG4, BBIP1, BCKDHB, BCLAF3, BCO1, BDP1, BEND4, BET1, BHMT, BICD1, BMI1, BMPR1B, BMPR2, BPNT2, BRSK2, BRWD1, BRWD3, BTAF1, BTBD1, BTBD7, BZW1, C11orf52, C11orf71, C18orf21, C18orf54, C19orf73, C1QTNF5, C21orf91, C22orf15, C22orf39, C2orf69, C2orf72, C2orf76, C3orf38, C5, CA13, CAAP1, CACNG4, CAMK1G, CAMKK1, CAMLG, CAMSAP1, CAMTA2, CAND1, CANX, CARNMT1, CASK, CATSPERG, CBLL1, CBR1, CCDC117, CCDC126, CCDC166, CCDC18, CCDC183, CCDC186, CCDC57, CCDC71L, CCDC82, CCDC90B, CCKAR, CCN5, CCNC, CCNT2, CCNYL1, CCPG1, CCT6A, CD300LG, CDC40, CDC42BPG, CDC50A, CDCA4, CDH12, CDIN1, CDK12, CDK17, CDK5R1, CEL, CELF4, CENPP, CENPQ, CEP15, CEP152, CEP162, CEP41, CEP44, CEP57, CEP68, CEP89, CEPT1, CFAP20, CFAP97D1, CGRRF1, CHCHD4, CHD9, CHIC1, CHMP2B, CHORDC1, CHRNB1, CKAP2, CLASP2, CLCA1, CLCN1, CLDN14, CLDN4, CLEC2D, CLK4, CLPX, CMPK1, CMTM6, CMTR2, CNEP1R1, CNGB1, CNKSR1, CNOT6, CNTN2, CNTNAP2, COA3, COL14A1, COL20A1, COL23A1, COMMD10, COPS5, COQ10B, COX11, COX15, COX18, CPEB1, CPSF2, CRADD, CRBN, CREBL2, CREM, CRNKL1, CRY1, CRYZ, CSHL1, CSNK1A1, CSNK1G3, CTDP1, CTNND2, CUL3, CUL4B, CUX2, CWF19L2, CXCL17, CYP20A1, CYP2B6, CYP2U1, CYP51A1, DACH1, DACT3, DCAF13, DCAF17, DCBLD1, DCK, DCP2, DCPH1, DCTN4, DCUN1D4, DDHD1, DDX18, DDX56, DDX60, DENND10, DENND4A, DERL2, DGKZ, DHCR24, DHFR, DHFR2, DHTKD1, DHX29, DIMT1, DIPK2A, DIPK2B, DMRTB1, DNAAF2, DNAJC19, DNAJC21, DNAJC22, DNAJC8, DNM1L, DNPEP, DOK4, DONSON, DORIP1, DPH3, DPH6, DPY19L1, DPY19L3, DQX1, DRAM2, DSCAM, DTD2, DTHD1, DTWD1, DUSP11, DUSP16, DYNC1I2, DYNC1LI1, DYNLT3, DYRK2, EEA1, EFHC2, EFNB2, EHD4, EIF2A, EIF2S2, EIF4E, ELAC1, ELF5, ELFN2, ELMO1, ELMOD2, ELN, ELOC, EMG1, ENPP5, ENTPD6, EPM2A, ERBB2, ERBIN, ERCC4, ERCC8, ERGIC2, ERI1, ERLIN2, ERN1, ERO1A, ESPL1, ESRRB, ESRRG, EXOC8, F2R, F2RL3, FAIM, FAIM2, FAM114A2, FAM135A, FAM178B, FAM187B, FAM221A, FAM3C, FAM8A1, FAR1, FASTKD2, FASTKD3, FBRS, FBXO28, FBXO3, FBXO4, FCER1A, FER, FGD6, FHL1, FIRRM, FKBP9, FMO4, FMOD, FN1, FNIP2, FOXE1, FOXI1, FOXK1, FTCDNL1, FXR1, FXYD7, FYTTD1, G2E3, G6PC2, G6PD, GABRR3, GALNT1, GALNT16, GALNT18, GALNT3, GARIN5B, GATAD1, GCC2, GCH1, GCSAM, GDAP2, GDF15, GDF7, GEMIN2, GIPC1, GJD3, GLCE, GLO1, GLRX2, GMCL1, GNA13, GNAI3, GNAO1, GNB4, GNG2, GNPAT, GNPDA2, GNPTAB, GOLGA4, GOLGA5, GOLM1, GOLT1B, GON7, GPA33, GPALPP1, GPAM, GPATCH2L, GPN3, GPR135, GPR137B, GPR3, GPR65, GRIK5, GRPEL1, GSKIP, GSTM5, GTF2A1, GTF2B, GTF2E1, GTF2H3, GTF3C4, GZF1, H2AB2, H6PD, HACD2, HACD4, HAPLN1, HAUS6, HAVCR2, HBEGF, HBP1, HCFC2, HDAC9, HELLS, HELQ, HEPH, HIGD1A, HINT3, HLA-DPA1, HLTF, HNF1A, HNMT, HNRNPA3, HNRNPH2, HNRNPLL, HNRNPR, HOMER1, HOXB13, HPF1, HPGD, HR, HS3ST3B1, HSBP1, IBA57, ICE1, IDI2, IER3IP1, IFNG, IFT80, IGDCC4, IGF1R, IKZF4, IL18BP, IL24, IL36A, IMPA1, IMPACT, ING3, INHBC, INIP, INSIG2, INTS2, INTS6, INTS7, IP6K3, IQSEC3, IRAK2, ITFG1, JAG1, JKAMP, KAT6B, KBTBD3, KBTBD7, KBTBD8, KCNE3, KCNE5, KCNJ9, KCNK6, KCTD17, KCTD9, KDELR2, KDM3A, KDSR, KIAA1755, KICS2, KISS1, KLC2, KLF5, KLHL11, KLHL15, KLHL21, KLHL26, KLHL7, KLRG1, KNTC1, KPNA4, KRCC1, KRT15, KRTAP10-10, KRTAP13-4, KRTAP19-1, KRTAP2-3, KRTAP5-9, KSR2, L3MBTL1, LACTB2, LANCL1, LCMT2, LHFPL4, LIMA1, LIN7C, LMBR1, LMF2, LONRF1, LOXL2, LOXL4, LPA, LPGAT1, LPP, LRCH3, LRIF1, LRR1, LRRC20, LRRC58, LRRCC1, LRRTM1, LSM11, LTBP2, LTN1, LY6G6C, LY75, LYPD4, LYPD5, LYRM7, LYSET, LZTFL1, MACIR, MAGEA12, MAGEL2, MAN1A2, MAP10, MAP6, MAPK8IP2, MAPT, MARCHF1, MB21D2, MBD5, MBIP, MBTD1, MCFD2, MDM4, MED20, MED21, MED26, MED28, MET, METAP2, METTL15, METTL21A, METTL2B, METTL6, MEX3C, MFAP3, MGAT2, MIA3, MIGA2, MIMS1, MIS12, MIS18BP1, MLLT1, MLLT3, MMAA, MMACHC, MMADHC, MMS22L, MOBP, MON2, MORF4L2, MOSPD1, MPHOSPH6, MR1, MRE11, MRGPRE, MRGPRX2, MRPL15, MRPL17, MRPL42, MRPS11, MRPS23, MRPS30, MS4A2, MS4A3, MS4A6A, MSANTD4, MST1R, MTCL2, MTERF1, MTERF2, MTERF3, MTFR1, MTFR2, MTMR2, MTREX, MTRF1, MUC3A, MUC5B, MYADM, MYBL1, MYCT1, MYL3, MYSM1, MZT2A, N4BP2L1, NAA20, NAB2, NADK2, NANP, NAPG, NAT1, NAV2, NBN, NCBP3, NCK1, NCOA7, NDFIP2, NDUFB5, NEDD1, NEDD4, NEK1, NEMP1, NFYA, NHLRC3, NIN, NIPSNAP2, NIPSNAP3A, NKAIN1, NLRC3, NLRP14, NMD3, NOS2, NPAT, NR2F2, NR3C2, NR5A2, NRAS, NRIP1, NRIP3, NTF3, NTRK2, NUDT21, NUF2, NUFIP2, NUP133, NUP37, NUP58, NUS1, NXPE3, OAT, OLFM2, OLFML1, OLFML3, OMG, OPN3, OPTC, OR10H4, OR2J2, OR4A15, OR4C15, OR4D2, OR51D1, ORC4, ORC5, ORM2, OS9, OSBPL8, OSGEPL1, OTUD4, OTULINL, PABIR3, PABPC4L, PACC1, PACRGL, PAG1, PAIP1, PALB2, PANX1, PAPOLG, PAPPA, PARD6B, PARG, PARP11, PARPBP, PAX4, PCDH1, PCDHGA12, PCGF6, PCMT1, PCNX4, PCSK9, PDCL, PDGFD, PDHX, PDIK1L, PDLIM2, PDLIM5, PDS5A, PDSS1, PDSS2, PDXK, PDZD8, PEAR1, PECR, PEX12, PEX13, PEX7, PFDN1, PGBDF, PGGT1B, PGLS, PGLYRP4, PGM3, PGP, PHAX, PHLDA1, PHTF1, PIGF, PIGH, PIGK, PIN4, PITPNC1, PITX3, PIWIL2, PLA2G12A, PLA2G4A, PLAU, PLLP, PLPP6, PLPPR2, PLRG1, PMFBP1, PNPLA5, PNPLA7, PNRC2, POFUT3, POLE4, POLR1F, POLR3B, POPDC1, POPDC3, POT1, POU2F3, PPA2, PPARGC1B, PPIC, PPM1A, PPM1B, PPM1L, PPP2CA, PPP2R2A, PPP4R2, PPP4R3B, PRAP1, PRCD, PRELID3B, PREPL, PRIM2, PRKACB, PRKD3, PRMT6, PROCR, PRODH, PROKR2, PRORP, PRPF38B, PRPS2, PRR12, PRR5L, PRRC1, PRRC2A, PRSS23, PRSS53, PSMC2, PSMC6, PSMD10, PSMD14, PTCH1, PTCH2, PTF1A, PTPN11, PTPN22, PTPN4, PTPRU, PURA, PYROXD1, RAB11A, RAB14, RAB18, RAB22A, RAB2A, RAB6A, RAB6C, RAB8B, RABEP1, RABL3, RAD18, RAD50, RAMAC, RAP2A, RAP2B, RAP2C, RAPH1, RASL12, RBBP4, RBM18, RBM34, RBM7, RBPJL, RC3H2, RCAN1, RDX, RECK, REEP3, REEP5, REG1A, REG1B, RELCH, REV1, RFK, RFXAP, RHEX, RHOBTB3, RHOU, RIC1, RIT1, RMDN2, RNASEH2B, RNF168, RNF2, RNF41, RNF6, RNGTT, RPAP3, RPE, RPF1, RPGRIP1L, RPL31, RRAGB, RRM2B, RRN3, RRP15, RRP1B, RSPRY1, RTN4RL2, RTP1, RUFY3, RXFP3, RXFP4, S100A16, SAMD11, SAMD4A, SAMD8, SAMD9, SAMSN1, SAMTOR, SAP30L, SAXO6, SBK1, SC5D, SCARA5, SCD, SCD5, SCOC, SCRN3, SDAD1, SDC3, SDHD, SEC22A, SEC22C, SEC23IP, SEC24A, SEC62, SEC63, SECISBP2L, SEH1L, SELENOT, SEMA4A, SENP2, SERBP1, SERINC1, SETD7, SETD9, SFMBT2, SFT2D2, SH2D6, SH3GL3, SH3RF1, SHBG, SHISA7, SHLD2, SHOC2, SHTN1, SIRT1, SIX3, SKIC8, SKP2, SLAIN1, SLC10A1, SLC16A4, SLC1A7, SLC22A11, SLC24A1, SLC25A45, SLC25A46, SLC25A51, SLC27A2, SLC29A2, SLC30A1, SLC30A4, SLC30A5, SLC30A6, SLC30A9, SLC33A1, SLC35A1, SLC35D1, SLC35G2, SLC36A4, SLC38A2, SLC38A3, SLC38A9, SLC39A10, SLC39A6, SLC44A1, SLC4A4, SLC5A12, SLC60A2, SLC66A1, SLC66A3, SLC6A1, SLC71A2, SLC7A4, SLC8A2, SLCO4C1, SLIT1, SMAD1, SMAD6, SMAD9, SMC2, SMIM13, SMIM15, SMIM19, SMIM20, SMPDL3B, SMURF2, SNAPC1, SNAPC3, SNRK, SNRPB2, SNTB1, SNX14, SNX18, SOX10, SOX15, SOX2, SPART, SPAST, SPATA24, SPATA4, SPATA6, SPDYE3, SPICE1, SPNS2, SPPL2A, SPRING1, SPTY2D1, SRP9, SRPK3, SRRM4, SSR1, SSUH2, ST3GAL6, STAB1, STAM2, STAT5B, STK39, STON1, STOX2, STRN3, STX7, STXBP5, STYX, SUCLA2, SUZ12, SV2A, SVIP, SYT11, TAAR5, TAB3, TACC1, TAF4, TAF5, TAFA1, TAS2R39, TAS2R4, TAS2R60, TATDN3, TBC1D19, TBC1D9, TBX10, TCF12, TCFL5, TEAD3, TEDDM1, TERF1, TFAM, TFB2M, TFEC, TFF2, TGFB1I1, THAP12, THAP2, THUMPD1, TIGAR, TIGD2, TIGD6, TIMM10B, TIPRL, TLR3, TM2D2, TM7SF3, TM9SF3, TMBIM4, TMCO1, TMED5, TMED7-TICAM2, TMEM106B, TMEM126B, TMEM167A, TMEM167B, TMEM168, TMEM184C, TMEM39A, TMEM41B, TMEM59, TMEM60, TMEM64, TMEM97, TMLHE, TMOD3, TMPO, TMTC3, TMUB2, TMX4, TNC, TNFSF15, TNFSF9, TNIP1, TOMM20L, TOR1AIP2, TOX, TP53RK, TPMT, TPRG1, TRAF6, TRAPPC8, TRDMT1, TRIM69, TRIOBP, TRMT1L, TRMT61B, TRMU, TRPM7, TRPV5, TSEN15, TSLIG2, TSN, TSNAX, TTC33, TTC9C, TVP23B, TVP23C, TXNDC16, TXNDC9, TXNL4B, TYW2, TYW5, U2SURP, UBA3, UBE2E1, UBE2N, UBE3A, UBE3C, UBR3, UBR7, UBXN2A, UBXN4, UCHL5, UEVLD, UFM1, UPRT, USH1C, USP14, USP25, USP32, USP33, USP47, USP6, USP6NL, UST, UTP11, UTP14C, UTP15, VAMP4, VAMP7, VASH2, VAT1, VBP1, VCP, VKORC1L1, VMA21, VN1R5, VPS26A, VPS37A, VPS41, VPS4B, VPS50, VTA1, VWA3B, WARS2, WBP4, WDCP, WDR20, WDR33, WDR47, WFDC5, WNK4, WNT9B, WTAP, XPO1, XPO4, XTBD1, YAF2, YES1, YIPF2, YIPF4, YIPF5, ZBED8, ZBED8L, ZBTB1, ZBTB21, ZBTB33, ZBTB41, ZBTB44, ZC3H13, ZCCHC3, ZDHHC1, ZDHHC6, ZEB2, ZFP1, ZFP69, ZFP69B, ZFP82, ZHX1, ZMAT3, ZMYM5, ZNF121, ZNF140, ZNF180, ZNF184, ZNF197, ZNF2, ZNF207, ZNF222, ZNF223, ZNF227, ZNF25, ZNF273, ZNF28, ZNF280C, ZNF280D, ZNF283, ZNF304, ZNF318, ZNF320, ZNF346, ZNF347, ZNF382, ZNF385D, ZNF404, ZNF415, ZNF419, ZNF430, ZNF436, ZNF449, ZNF45, ZNF461, ZNF484, ZNF492, ZNF507, ZNF529, ZNF552, ZNF559, ZNF565, ZNF583, ZNF585A, ZNF587, ZNF600, ZNF624, ZNF627, ZNF639, ZNF644, ZNF649, ZNF678, ZNF681, ZNF706, ZNF709, ZNF780A, ZNF799, ZNF823, ZNF829, ZNF93, ZNG1B, ZNHIT6, ZPR1, ZSCAN1, ZSCAN16, ZSCAN26, ZYG11B, ZZEF1, ZZZ3
